Gene lists read by software from the paper's tables and supplementary files (Rummagene). Names were converted to human gene symbols, whatever the organism studied; row order is not kept.

Genes (5): FLT1, FSHR, GDF9, PECAM1, VEGFA
Column: 41598_2020_Article_74087.nxml--Primer_name
Caption: City, CA, USA on a StepOne plus real-time PCR system (Applied Biosystems) as follows: **2**  Primers used for RT-PCRβ-actinGDF9CYP19aCD31VEGFFSHRKi-67VEGFR-1VEGFR-2

Paper: PMC7553950
